Paper: PMC12022686
Source: Rummagene, which extracts columns of genes from supplementary tables. Genes are given as human symbols even where the study used another organism, and not in the table's order.

Column: fcell-13-1570131.nxml-TABLE_2-Gene
Genes (11): LIPT1, CDKN2A, SLC31A1, PDHA1, LIAS, PDHB, DLAT, FDX1, MTF1, DLD, GLS
